Gene lists read by software from the paper's tables and supplementary files (Rummagene). Names were converted to human gene symbols, whatever the organism studied; row order is not kept.

Genes (5): CRHR1 CRH CRHR2 CRHBP FKBP5
Column: 41598_2021_Article_99714.nxml--Gene; 41598_2021_99714_MOESM1_ESM.docx-8-Gene
Caption: As there were more than one candidate CpG sites for CRHR1 transcript EU012**4**  Methylation/transcription correlations of CpG sites correlated with TSH/T4 (mE/nmol)Robust linear regressionCoefCRHCRHBPCRHR1CRHR2FKBP5

Genes (5): CRHR2 CRH CRHR1 FKBP5 NR3C1
Column: 41598_2021_99714_MOESM1_ESM.docx-1-Gene; 41598_2021_99714_MOESM1_ESM.docx-3-Gene; 41598_2021_99714_MOESM1_ESM.docx-5-Gene
Caption: Supplementary Information

Genes (6): CRHR1 CRHBP FKBP5 NR3C1 CRHR2 CRH
Column: 41598_2021_99714_MOESM1_ESM.docx-2-; 41598_2021_99714_MOESM1_ESM.docx-4-; 41598_2021_99714_MOESM1_ESM.docx-9-Gene
Caption: Supplementary Information

Genes (5): CRHR1 NR3C1 CRH FKBP5 CRHBP
Column: 41598_2021_99714_MOESM1_ESM.docx-6-Gene
Caption: Supplementary Information

Paper: PMC8505644
